Paper: PMC6848163
Source: Rummagene, which extracts columns of genes from supplementary tables. Genes are given as human symbols even where the study used another organism, and not in the table's order.

Column: 41598_2019_Article_52935.nxml--Training_genes
Caption: as test genes (Table 2). Both training and test genes were analysed using ToppGene suite2**4**  ToppGene suite output. KMT2C gene was ranked as a top candidate gene based on training genespValueKMT2CHERC2PRIM2PDE4DIPPABPC3OR8U8OR7G3KRTAP9-1SIRPB1TPTEANKRD36FBXW10TMEM232C15orf40SLC35G6
Genes (22): AXIN2, BCOR, CDH1, CHD7, FGF8, FGFR1, IRF6, KDM6A, KISS1R, KMT2D, MSX1, NECTIN1, OFD1, PAX9, PITX2, PTCH1, SATB2, TBX22, TP63, TWIST1, WNT3, WNT5A

Column: 41598_2019_Article_52935.nxml--Test_Candidate_genes
Genes (13): ANKRD36, FBXW10, HERC2, KMT2C, OR7G3, OR8U8, PABPC3, PDE4DIP, PRIM2, SIRPB1, SLC35G6, TMEM232, TPTE

Column: 41598_2019_Article_52935.nxml--Gene_Symbol
Genes (15): ANKRD36, C15orf40, FBXW10, HERC2, KMT2C, KRTAP9-1, OR7G3, OR8U8, PABPC3, PDE4DIP, PRIM2, SIRPB1, SLC35G6, TMEM232, TPTE
